Paper: PMC11110795
Gene lists read by software from the paper's tables and supplementary files (Rummagene). Names were converted to human gene symbols, whatever the organism studied; row order is not kept.

Column: MD-015-D4MD00086B.nxml--Unnamed_0
Genes (6): C6, C7, C5, C3, C4A, C2
